Paper: PMC6556979
Gene lists read by software from the paper's tables and supplementary files (Rummagene). Names were converted to human gene symbols, whatever the organism studied; row order is not kept.

Column: cmar-11-4997.nxml--Gene_symbol
Caption: harbors germline mutations associated with an inherited multicancer syndrome with an autosomal dominant transmission37 (**Table 1**)  Genes commonly altered in lung and pleural diseases associated with asbestos exposureALKFHITBAP1METCUL1CDKN2ACyclin Dependent Kinase Inhibitor 2BNF2
Genes (7): ALK, CUL1, MET, FHIT, CDKN2A, BAP1, NF2
